Paper: PMC11780320 (part 11 of 15)
Source: Rummagene, which extracts columns of genes from supplementary tables. Genes are given as human symbols even where the study used another organism, and not in the table's order.

Column: ALZ-21-e14375-s001.xlsx-modules_DLB-M16_Unassigned
Genes (1815): A1BG AASDHPPT ABAT ABCA2 ABCA5 ABCB10 ABCB8 ABCB9 ABHD10 ABHD17B ABI1 ABL1 ACAA1 ACAD8 ACADS ACAP3 ACLY ACOT1 ACOT13 ACOT7 ACOT9 ACOX3 ACP1 ACSL4 ACSS3 ACTL6A ACTN1 ACTN2 ACTN4 ACTR2 ACTR3 ACVR1B ACY3 ADAM11 ADAM22 ADAM9 ADARB1 ADCY1 ADCYAP1 ADCYAP1R1 ADD1 ADGRA1 ADGRB1 ADGRG1 ADGRL1 ADGRL2 ADGRL3 ADHFE1 ADI1 ADRA1B ADRA2A AEBP1 AFG1L AGAP1 AGFG2 AGPAT3 AGTPBP1 AHCYL2 AIFM1 AIMP2 AKAP13 AKT1S1 AKT2 ALAD ALDH1A2 ALDH1B1 ALDH1L2 ALDH4A1 ALG9 ALOX5AP ALS2 AMDHD2 AMFR AMOT AMPH AMZ2 ANK2 ANKIB1 ANKMY2 ANKRD17 ANKRD27 ANKRD29 ANKRD34A ANKRD40 ANKRD44 ANKS1A ANKS1B ANTXR1 ANXA5 ANXA7 AOC3 AP1AR AP2M1 AP3B1 AP3D1 AP3S1 APBB1IP APC2 APCS APLP2 APOB APOC3 APP APPL2 AQP4 AQR ARAP1 ARF3 ARF4 ARFGAP1 ARFGAP3 ARFIP1 ARHGAP23 ARHGAP5 ARHGEF18 ARHGEF28 ARL15 ARMC10 ARMC8 ARMCX2 ARPC4 ARPC5L ARR3 ARRB2 ARRDC1 ASIC1 ASPN ASRGL1 ATG101 ATG13 ATG5 ATG9A ATN1 ATOX1 ATP12A ATP1A3 ATP2B4 ATP4A ATP5F1A ATP5F1B ATP5IF1 ATP6V1A ATP6V1H ATP8A2 ATPAF2 ATXN3 AVL9 AZI2 B3GAT3 B4GALNT1 BAG2 BAG4 BANF1 BASP1 BBLN BBOX1 BBS2 BCAN BCAS3 BCKDK BCO2 BDH2 BEGAIN BGN BHMT BID BIRC6 BLOC1S1 BLOC1S3 BMPER BMPR2 BNIP1 BNIP3L BPHL BPNT2 BRI3BP BRINP2 BRSK2 BSDC1 BSN BTN2A1 C1QA C1QB C1QC C1QL3 C1R C2CD2 C4B C4BPA C6orf47 C8orf82 CA1 CA11 CA3 CABLES1 CACHD1 CACNA1B CACNA2D2 CACNA2D3 CACNB1 CACNB3 CACNG2 CADM1 CADM3 CADPS CALB2 CALD1 CAMK2A CAMK2G CAMK2N1 CAMLG CAP2 CAPN5 CAPZA2 CAPZB CARMIL1 CARMIL2 CARTPT CASD1 CASKIN1 CASTOR2 CAV1 CBARP CBLN4 CBR3 CCDC177 CCDC47 CCDC88A CCK CCM2 CCN2 CCNYL1 CCSAP CCT3 CCZ1B CD109 CD151 CD163 CD248 CD2BP2 CD58 CD5L CD63 CDC42EP4 CDC42SE2 CDH12 CDH13 CDH18 CDH4 CDH5 CDH6 CDH8 CDIPT CDK14 CDK16 CDK17 CDKL5 CDS2 CELSR2 CEP170 CEP170B CERS2 CES1 CFAP418 CGNL1 CHAMP1 CHCHD2 CHCHD7 CHD5 CHKA CHMP5 CHRD CHRM1 CHRM3 CHST1 CIAO2A CIAO2B CISD3 CKMT1A CLCN4 CLCN6 CLDN11 CLDN5 CLEC16A CLEC2L CLEC3B CLPB CLSTN2 CLSTN3 CLTA CLTB CLU CLUH CLVS2 CLYBL CMC1 CMC2 CMTR1 CNKSR3 CNN1 CNN2 CNOT2 CNPY2 CNRIP1 CNTFR CNTN1 CNTN2 CNTN4 CNTN5 CNTN6 CNTNAP2 CNTNAP4 CNTNAP5 COA4 COA6 COBL COL12A1 COL14A1 COL1A1 COL1A2 COL4A1 COL6A1 COL6A2 COLEC12 COMMD3 COMMD9 COMT COMTD1 COPE COPS8 COQ10A COQ7 COQ9 CORO1A COX15 COX17 COX19 COX8A COXFA4L2 CPE CPLX2 CPLX3 CPM CPNE8 CPNE9 CPOX CPSF2 CPT1C CRABP1 CRACDL CRHBP CRLF3 CRMP1 CROCC CRTC1 CRYGD CS CSK CSMD2 CSMD3 CSNK1E CSTF1 CSTF2 CSTF2T CTBP1 CTBP2 CTBS CTHRC1 CTNNB1 CTSC CTSF CUL3 CUTA CYB5A CYFIP1 CYP4F11 CYP4X1 CYP51A1 CYRIB CYTH2 DAGLA DAPK3 DARS2 DBN1 DBNL DBR1 DCAF7 DCAF8 DCC DCD DCHS1 DCLK1 DCN DCP1A DCPH1 DCPS DCTN4 DCUN1D1 DCUN1D3 DDHD2 DDI2 DDN DDR1 DDT DDX17 DDX20 DDX28 DDX6 DEGS1 DENND4A DENND4B DENND4C DES DGKG DGKQ DHRS11 DHRS13 DHRS7B DHTKD1 DHX15 DHX36 DHX57 DIABLO DIAPH1 DIPK1A DLG3 DMAP1 DNAAF10 DNAJB12 DNAJC3 DNPEP DOCK4 DOCK9 DOK1 DPH2 DPM1 DPM3 DPP6 DPP7 DPP8 DPP9 DRG2 DSP DST DTNA DTX3L DUSP3 DUT DYNC1I1 DYNC2H1 DYNLL1 DYNLT3 DYRK1A EBNA1BP2 ECI1 ECM1 EDC3 EDIL3 EDNRB EEF1D EEFSEC EEIG2 EEPD1 EFCAB7 EFHD2 EFNB1 EFNB2 EHD4 EHHADH EIF1AD EIF2AK2 EIF2B1 EIF2B5 EIF3A EIF3D EIF3K EIF3L EIF4EBP2 EIF4ENIF1 EIF4H EIF6 ELAPOR1 ELAVL1 ELAVL4 ELMO2 ELP3 ELP5 EMC10 EMC8 EMILIN1 EML3 EML4 EML6 ENDOG ENG ENTPD2 EOGT EPB41L1 EPDR1 EPHA5 EPHB1 EPHB2 EPHB3 EPM2AIP1 EPN3 EPS8L2 ERP44 ESAM ETFRF1 ETNK1 ETNPPL EXD2 EXOC6B EXOSC2 F10 F11R F13A1 F2 F3 FABP6 FABP7 FAHD1 FAHD2A FAM110B FAM120B FAM131B FAM171A1 FAM171A2 FAM185A FAM50A FAM81A FAM8A1 FARP1 FARP2 FARSA FBLN1 FBLN2 FBN1 FBXO2 FBXO3 FBXO42 FBXO6 FCGBP FCGR1A FCGR2A FCHO1 FCHO2 FCN3 FDPS FDX2 FEZ1 FGF2 FGFR2 FGFR3 FGL2 FHL3 FHL5 FKBP1B FKBP7 FKBP8 FKBPL FLAD1 FLCN FLOT1 FLRT3 FLVCR1 FMOD FN3K FOXK1 FRMD8 FRMPD4 FUBP3 FUS FXN FXYD1 FYCO1 G6PD GAA GAB2 GABPA GABRA2 GABRA4 GADD45GIP1 GALE GALK1 GALT GAMT GAN GAPDH GARNL3 GAS2L1 GATC GATD1 GBF1 GCA GCDH GDAP1 GEMIN8 GET1 GET4 GFER GFRA2 GGA1 GGACT GGCX GGT5 GIMAP1 GIPC1 GIT2 GJB1 GLB1 GLDC GLRX GLUL GMDS GNAI1 GNAI2 GNAI3 GNAO1 GNAQ GNAZ GNB1L GNB5 GNG2 GNG4 GNG7 GNPTG GOLGA7 GORASP2 GOSR2 GOT2 GPAT4 GPC6 GPKOW GPM6A GPN1 GPNMB GPR162 GPR37L1 GPRC5B GPRIN1 GPSM1 GRAMD1C GRAMD2B GRAMD4 GRHPR GRID1 GRIK3 GRIP1 GRK2 GRK3 GRM1 GSTM2 GSTT1 GSTT2 GTF2A2 GTF2B GYS1 H1-3 H3-3A H4C1 HABP4 HACD2 HAPLN4 HBG1 HCFC1 HCN2 HDAC11 HDAC4 HDAC5 HDAC6 HDHD3 HECTD1 HEXA HEXB HEXIM1 HGH1 HIBADH HINT1 HINT2 HLA-B HLA-C HLA-DRB1 HNRNPA2B1 HNRNPC HNRNPH2 HNRNPK HNRNPLL HNRNPUL1 HOGA1 HOMER1 HOMER3 HOOK3 HPCA HPCAL1 HPRT1 HPS4 HRAS HRG HS6ST1 HS6ST3 HSBP1 HSD17B8 HSPA5 HSPB1 HTR1A HTR1B HTRA1 HUWE1 HYI ICAM1 ICAM5 IDUA IFIT1 IFIT2 IFT122 IFT25 IGF1R IGFBP2 IGFBP4 IGFBP5 IGFBP6 IGFBP7 IGHMBP2 IGLON5 IGSF1 IGSF21 IGSF8 IL16 IL1RAPL1 ILF2 INF2 INPP4A INPP5E INPPL1 IQSEC3 IRAG2 ISCA2 ISLR2 ISOC2 ITGA5 ITGA7 ITGAM ITGAV ITGB5 ITM2B ITM2C ITPA ITPRID2 ITSN2 IVD JAGN1 JAK1 JMJD6 JOSD2 JPT1 JTB KANK3 KARS1 KBTBD11 KBTBD2 KCMF1 KCNA3 KCNB1 KCNC3 KCNH1 KCNJ10 KCNJ3 KCNJ6 KCNT1 KCTD1 KCTD12 KDELR1 KDM8 KGD4 KIAA0232 KIAA1191 KIF13B KIF1C KIF3C KIFC2 KIT KLHL22 KLHL26 KLHL36 KLHL42 KPNA1 KPNA6 KRAS KRT16 KRT222 L1CAM L2HGDH LAGE3 LAMA2 LAMA4 LAMA5 LAMB1 LAMB2 LAMC1 LAMC3 LAMTOR1 LAMTOR2 LAMTOR5 LANCL3 LARS2 LBH LCN2 LDHD LENG1 LGALS1 LGALS9 LGI2 LGI4 LIAS LIG3 LIME1 LINGO2 LIPE LLGL1 LMAN1 LMF2 LMNA LMOD1 LMTK1 LMTK3 LOC102724023 LRCH2 LRG1 LRIG1 LRP1 LRPPRC LRRC20 LRRC57 LRRTM2 LSM14B LSM2 LSM6 LTBP3 LTF LYRM9 LYSMD1 LYZ M6PR MACROD1 MACROD2 MACROH2A1 MAEA MAG MAGED4 MAGI2 MAGI3 MALSU1 MAN1A1 MAN2A1 MAN2B1 MAN2B2 MAP1LC3B MAP2 MAP3K13 MAP4 MAP4K4 MAP4K5 MAP6D1 MAP7 MAPK14 MAPK15 MAPK7 MAPRE3 MARCHF5 MARK1 MARS2 MAST1 MAST4 MAT2B MATK MB21D2 MBLAC1 MBLAC2 MBOAT2 MBP MCCC2 MCEE MCF2L MCRIP1 MCTS1 MDGA2 MDK MDN1 MDP1 ME3 MEAK7 MEGF8 MELTF MEN1 METAP1 METTL3 METTL5 MFAP2 MFF MFGE8 MGAT1 MGLL MGRN1 MGST2 MGST3 MIA2 MIB1 MICAL1 MIEN1 MIMS2 MINDY1 MINK1 MINPP1 MIOS MLC1 MLF1 MLST8 MMP14 MMP9 MMRN2 MNDA MOB4 MOG MON1A MORF4L2 MOV10 MOXD1 MPO MPP1 MPZ MRC1 MRFAP1 MRI1 MRPL19 MRPL30 MRPL45 MRPL46 MRPL48 MRPL54 MRPL55 MRPS15 MRPS16 MRPS18A MRPS2 MRS2 MSRA MSRB2 MSTO1 MT1F MT1H MT1X MT2A MTCL1 MTIF3 MTMR10 MTMR2 MTOR MTRF1L MTSS2 MUSTN1 MX1 MYH14 MYRIP NAA38 NAA50 NAAA NAPRT NARS2 NAT14 NAV1 NAXD NAXE NCALD NCAM1 NCAM2 NCBP2 NCDN NCK2 NCOA5 NCOR1 NDEL1 NDRG1 NDRG2 NDRG3 NDRG4 NDUFAF2 NDUFAF3 NDUFAF6 NECAB1 NEFL NEK4 NEK9 NELL2 NEU3 NEURL1 NEURL4 NFASC NFKBIA NHP2 NHSL1 NHSL2 NIBAN1 NICOL1 NID1 NID2 NIF3L1 NINJ2 NIPSNAP1 NIPSNAP3A NIPSNAP3B NLGN2 NLGN3 NLGN4X NME2 NME3 NMNAT2 NMRAL1 NMRK1 NOL3 NOP16 NOS1 NOVA1 NPDC1 NPLOC4 NPTX2 NPTXR NPY NR3C1 NRBF2 NRCAM NRIP2 NRXN2 NRXN3 NSF NSG1 NSG2 NSMF NSUN2 NT5C NT5C2 NT5C3A NT5C3B NTNG1 NTNG2 NTRK2 NUBP1 NUBP2 NUDT14 NUDT19 NUDT2 NUDT21 NUDT4 NUFIP2 NUMA1 NUMB NUMBL NUP35 NUP37 NUP54 NUP85 NUP93 NXT1 NYAP2 OAS3 OCIAD2 OCLN ODR4 OGN OLFM1 OLFM2 OLFML1 OLFML3 OPCML ORAI2 OS9 OSBPL8 OTULIN OVCA2 OXR1 OXSM OXSR1 P2RY12 PAAF1 PAFAH1B2 PAFAH1B3 PALD1 PALM PAM PAPLN PAWR PAXBP1 PAXX PBXIP1 PCBD1 PCBP1 PCCA PCDH1 PCDH10 PCDH17 PCDH7 PCDH9 PCLO PCMT1 PCP4 PCP4L1 PCSK1 PCSK1N PCSK2 PCYT1A PDCD4 PDE4A PDE4B PDHB PDIA6 PDLIM2 PDLIM4 PDLIM7 PDP1 PDZD2 PDZRN3 PEF1 PEG10 PEG3 PELP1 PEX16 PFKFB2 PGAM1 PGM5 PGP PGS1 PHF5A PHKG2 PHYHD1 PHYKPL PICK1 PIGG PIGK PIGX PIH1D1 PIK3IP1 PIK3R4 PIP4K2B PIP4P2 PIP5K1C PITPNC1 PITPNM3 PKIA PKM PKN1 PKNOX2 PKP2 PLA2G15 PLA2G4A PLAAT3 PLAUR PLBD2 PLCB3 PLCD1 PLCD3 PLCG2 PLCL2 PLD1 PLD3 PLEC PLEKHA1 PLEKHA6 PLEKHF2 PLEKHG5 PLEKHM3 PLEKHO1 PLEKHO2 PLLP PLOD3 PLP1 PLP2 PLPBP PLPPR3 PLPPR4 PLSCR3 PLTP PLXNA2 PLXNA3 PLXNB1 PLXNB2 PLXNC1 PMM1 PMPCA PMPCB PNKD PNMA2 PNMA6F PNMA8B PNPLA7 PODXL PODXL2 POLR1C POLR2C POLR2G POLR2H POLR2I POLR2M POTEF PPFIA2 PPFIBP1 PPIA PPIP5K2 PPM1J PPM1K PPP1R14B PPP1R16A PPP1R18 PPP1R1B PPP1R21 PPP1R37 PPP1R3E PPP1R8 PPP2CB PPP2R2A PPP2R2D PPP2R5B PPP2R5C PPP2R5E PPP3CC PPP4R3A PPP6C PPT1 PQBP1 PRAF2 PRCP PRDX2 PREB PRELP PREX1 PREX2 PRICKLE2 PRKAA1 PRKAA2 PRKAB2 PRKCB PRKCI PRKN PRKRA PRMT8 PRMT9 PRNP PRPF6 PRPS1 PRR36 PRR7 PRRC1 PRRT1 PRUNE1 PSAP PSIP1 PSMA1 PSMB10 PSMB2 PSMB3 PSMB4 PSMB5 PSMB6 PSMB8 PSMD1 PSMD5 PSMD7 PSPH PTBP1 PTCD3 PTDSS2 PTGES2 PTGFRN PTGR3 PTGS1 PTMS PTP4A1 PTPN12 PTPN2 PTPRE PTPRF PTPRN PTPRS PURG PYCARD PYCR2 PYCR3 PYURF QRSL1 QSOX1 QTRT1 QTRT2 RAB11FIP5 RAB12 RAB13 RAB14 RAB1A RAB29 RAB2B RAB33A RAB3C RAB3D RAB3IP RAB4B RAB5A RABGAP1L RAC3 RAF1 RALYL RAP1A RAP1B RAP1GAP RAP2A RAPGEF1 RAVER1 RBBP4 RBBP7 RBCK1 RBFOX3 RBM10 RBM14 RBM24 RBM3 RBM39 RBMS1 RBP4 RBSN RBX1 RCBTB1 RCCD1 RDH13 RELA RELL2 RENBP RFTN2 RGCC RGMA RGMB RGS12 RGS7BP RHEB RHOG RHOT2 RIMBP2 RIMS1 RIMS2 RIMS3 RIMS4 RIN1 RIPK2 RIPOR1 RLBP1 RNF11 RNF113A RNF123 RNF31 RNF7 RNH1 ROBO1 RPAP1 RPL14 RPL19 RPL23A RPL29 RPL35 RPL37 RPL37A RPLP2 RPP30 RPRD1B RPS10 RPS14 RPS15A RPS17 RPS18 RPS20 RPS28 RPS6KA2 RPS9 RPUSD2 RRAGA RTF2 RTN4R RTN4RL2 RUFY1 RUFY3 RUSC1 RUVBL2 S100A8 S100A9 S1PR1 SAA1 SAR1A SAR1B SARAF SASH3 SCAF8 SCAMP1 SCAMP3 SCARB2 SCG2 SCG3 SCG5 SCIN SCN1B SCN2A SCN2B SCN3B SCN8A SDF2 SDF4 SDHAF2 SDK2 SDR39U1 SEC14L2 SEC24A SEC24D SECISBP2 SEH1L SELENOF SELENOM SELENOP SELENOW SEMA4D SEPHS1 SEPTIN5 SEPTIN6 SERPINC1 SERPINH1 SEZ6L SF3B1 SF3B3 SF3B4 SFN SFT2D2 SGCE SGSH SGSM1 SGSM2 SH2D3C SH2D5 SH3BGRL2 SH3BGRL3 SH3BP5L SH3D19 SH3GL1 SH3GLB2 SH3RF1 SHFL SHMT1 SHMT2 SHOC2 SIPA1 SIRAL1 SLAIN2 SLC12A2 SLC12A5 SLC12A9 SLC13A3 SLC15A2 SLC16A3 SLC17A6 SLC17A7 SLC1A1 SLC1A2 SLC23A2 SLC25A19 SLC25A44 SLC27A1 SLC2A3 SLC2A6 SLC30A1 SLC31A1 SLC35F1 SLC35F6 SLC38A2 SLC38A3 SLC39A6 SLC43A2 SLC44A2 SLC45A1 SLC4A1 SLC4A4 SLC5A3 SLC6A17 SLC6A6 SLC7A11 SLC7A14 SLC7A2 SLC8A3 SLC9A6 SLC9A7 SLC9B2 SLIRP SLIT1 SMAD4 SMAP1 SMAP2 SMARCB1 SMG1 SMG6 SMIM12 SMPD1 SMS SMU1 SNAP23 SNAP25 SNAP91 SNCA SNCB SNN SNRPB2 SNRPD3 SNRPE SNRPF SNTB1 SNX11 SNX15 SNX27 SNX3 SNX8 SOD3 SORBS3 SORCS1 SORCS2 SORCS3 SORL1 SPATA2 SPATA33 SPATS2 SPHKAP SPIN1 SPIRE2 SPOCK1 SPON1 SPR SPRY2 SPRYD4 SPTAN1 SQOR SRA1 SRP54 SRRM2 SRSF1 SRSF9 SSBP1 SSH1 SSU72 STAMBPL1 STAU2 STBD1 STMN4 STOM STON2 STRIP2 STUB1 STUM STX12 STX16 STX6 STX7 STXBP1 SUCLA2 SUGT1 SULT4A1 SUMF2 SUMO1 SVOP SYAP1 SYN1 SYN2 SYN3 SYNE3 SYNGR1 SYNGR2 SYNGR3 SYNJ1 SYNM SYNPO SYP SYT13 SYT17 TAB3 TAF15 TAP2 TAPT1 TARS2 TBC1D10B TBC1D22A TBC1D24 TBC1D7 TBCK TBR1 TBXAS1 TCEAL6 TDP2 TECPR2 TENM2 TENM3 TENM4 TEX2 TEX264 TFAM TFE3 TFRC TGFB1I1 TGM2 TGOLN2 THAP4 THBS1 THSD7A TIAL1 TIMCC TIMM10B TIMM13 TIMM22 TIMM29 TIMMDC1 TIMP2 TINAGL1 TJP1 TLE3 TLNRD1 TM9SF2 TMBIM1 TMCC1 TMCC2 TMED8 TMEFF2 TMEM106B TMEM132A TMEM132B TMEM132D TMEM132E TMEM151A TMEM163 TMEM205 TMEM222 TMEM245 TMEM258 TMEM275 TMEM38A TMEM59 TMEM59L TMEM63A TMEM63B TMEM63C TMPO TMT1A TMT1B TMUB2 TNFRSF21 TNK2 TNKS TNR TNRC6B TNS2 TNXB TOLLIP TOM1 TOM1L1 TOM1L2 TOR1A TOR1AIP1 TOR1AIP2 TPD52 TPGS1 TPK1 TPM1 TPM4 TPP1 TPP2 TRA2A TRA2B TRAPPC10 TRAPPC8 TRAPPC9 TRIM26 TRIM4 TRIM47 TRIOBP TRIP6 TRMT11 TRMT2A TRPM2 TRPV2 TSC2 TSC22D4 TSN TSPAN14 TSPAN3 TSPO TSPYL1 TSSC4 TTBK1 TTBK2 TTC38 TTC39C TTPAL TTYH3 TUBB TUBB1 TUBB4A TUBB6 TUBB8 TUSC2 TWF2 TYMP TYROBP UBA1 UBAC2 UBAP2 UBAP2L UBE2A UBE2B UBE2D2 UBE2D3 UBE2E2 UBE2H UBE2I UBE2J1 UBE2V1 UBE2Z UBL3 UBL4A UBQLN2 UBXN10 UBXN2B UCK1 UNC119 UNC119B UNC5C UNC80 UPF2 UPF3B UQCC3 USP19 USP24 USP30 VAC14 VAMP1 VAMP2 VAMP3 VAMP5 VARS2 VASP VAT1L VAV2 VCAN VDAC2 VDAC3 VGF VIM VIP VKORC1 VLDLR VMA22 VPS13B VPS26B VPS4A VPS52 VSTM2B VSTM2L VTI1A VTI1B VTN VWA7 VWA8 WASF1 WASF2 WASHC3 WASL WDFY2 WDR11 WDR13 WDR18 WDR20 WDR26 WDR55 WDR7 WDR81 WDR82 WDTC1 WFS1 WHAMM WIPF2 WIPF3 WNK2 WNK3 WWOX WWP2 XKR4 XPNPEP3 XPO1 XXYLT1 YAP1 YIF1B YJEFN3 YJU2 YOD1 YRDC YTHDF2 YY1 ZC3HAV1 ZCCHC3 ZFPL1 ZFYVE21 ZFYVE9 ZMYM3 ZNF365 ZNF428 ZNF483 ZNF787 ZNFX1 ZNRF2 ZYG11B

Column: ALZ-21-e14375-s001.xlsx-top_25_hubs_DLB-Hubs_M1
Genes (55): ABHD11 ACSL3 AFG3L2 AGAP2 AGK AK4 ARHGEF2 BCS1L BDH1 BLVRB BSCL2 CACNA1A CAND2 CORO7 DLAT DNAJA2 DNAJB14 DNAJC5 DOCK3 EIPR1 ELMOD2 ETFDH FAAH FIBP FRY GLS2 GPD2 HSDL1 JPH3 KSR2 LGI1 LRRC8B MICU3 NDUFA12 NDUFA13 NGEF OGDHL PDK3 PGAM5 PHAF1 PPP2R2C RANBP6 RMND1 SDHA SFXN3 SLC22A17 SPG7 SV2B TCP11L1 TM9SF4 TRIM3 TTC7B UQCRC1 VPS13D VPS16

Column: ALZ-21-e14375-s001.xlsx-top_25_hubs_DLB-Hubs_M2
Genes (36): COX5A CYB5R1 CYP46A1 DAD1 DCLK1 DNAJC19 EARS2 EPHX4 ERG28 LETMD1 MRPS28 MTCH1 NDUFS2 NDUFS3 NDUFV2 PANK4 PCYOX1 PFKP PIN1 POR PPOX RIC8A ROGDI RPL36 SACM1L SLC25A11 SLC25A12 SLC25A46 SMYD2 TBC1D17 TK2 TMEM109 TPRG1L TRIQK TUBA4B YARS2

Column: ALZ-21-e14375-s001.xlsx-top_25_hubs_DLB-Hubs_M3
Genes (36): AK5 ASNS ATP6V0D1 BRAF C9orf72 COX6B1 CPEB4 DGKE DNAJC30 EMC3 EXOC3 FBXO41 GRM2 HTT KCNA4 LRFN5 LRSAM1 MAP2K7 MAPK8 NDUFS5 OGDH PC PEX11B PIGT PMVK SARS2 SLC25A22 STRADA STS SURF1 SYT12 SYT2 TESC TMEM43 VDAC1 WDR41

Column: ALZ-21-e14375-s001.xlsx-top_25_hubs_DLB-Hubs_M4
Genes (58): ABCB7 ACP2 ACSF3 ADAM22 ADO ALDH18A1 ALDH2 APOL2 ARHGEF4 ATAD3A BOLA1 CHP1 CPT1A CRTAC1 ELP6 ETHE1 FAF2 FAT3 FBXO22 GLG1 GMPPB HAPLN1 IBA57 KCNAB2 KIAA0319L KLHL11 LPCAT1 LSM3 MAN2C1 MAP1S MON1B MYG1 NDUFAF5 PABPC1L2A PBLD PDF PEX5 PGRMC2 PI4K2A PNPLA6 PNPLA8 PRORP PSMB9 RPL24 SCOC SEPTIN8 SLITRK3 SPOCK2 SSH2 STT3B TAB1 TMEM231 TMTC3 TMUB1 UCKL1 UFSP2 UROD ZDHHC17

Column: ALZ-21-e14375-s001.xlsx-top_25_hubs_DLB-Hubs_M5
Genes (30): ANGEL2 BRINP1 DLGAP2 EFR3B ELFN2 EPHA4 ERC2 GABBR1 GAD2 GRIA4 GUCY1A2 ICA1 IDH3G LRRC7 NCS1 NFS1 OCRL PACS1 PCDH19 PPP2R5D PRKCG RAB15 RAB35 RPS2 SHANK1 SHANK3 SHISA7 STX1A SYNGAP1 TRMT10C

Column: ALZ-21-e14375-s001.xlsx-top_25_hubs_DLB-Hubs_M6
Genes (80): AAMP ABHD6 ANKRD46 ASH2L BAG5 BAZ1B BCAP31 BPTF CAVIN2 CDC40 CELF1 CHD3 COMMD7 CPSF3 CRNKL1 CSE1L DDX1 DHX16 DNMT1 DYNLRB1 EXOSC10 FAR1 FBL GCC2 HNRNPUL2 HPF1 KIF5A LUC7L MBNL2 MSH2 MTHFD1 MYBBP1A NAMPT NES NRBP1 PBRM1 PLAA POGZ PPWD1 PRPF8 PRUNE2 RAD50 RBM26 RBM5 RNF20 RPS6KA5 RRM2B RUFY3 SART3 SIN3A SLK SNRNP200 SNX9 SON SPA17 SRR STRAP SUGP1 SUPT6H TERF2IP THOC3 TMED1 TOMM5 TSLIG3B TXNDC5 UBA2 UBA6 UBE4A UBR7 UFL1 VIRMA VMP1 WAPL XRCC5 XRCC6 ZC3H15 ZCCHC17 ZMIZ1 ZMYM2 ZNF638

Column: ALZ-21-e14375-s001.xlsx-top_25_hubs_DLB-Hubs_M7
Genes (390): ABCF1 ACIN1 ACLY ACTR10 ADAM17 ADH5 ADIRF ADRM1 ADSL AHNAK AIF1 AK1 AK2 AKAP12 AKAP17A AKR1A1 ALDH1A1 ANP32A APIP ARGLU1 ARHGDIA ARHGDIB ARPC1B ARPIN ATP6V1G1 BAG1 BCLAF1 BLOC1S2 BLOC1S5 BRD4 BRD8 BROX BTD C18orf32 C19orf53 C1orf52 C9orf78 CACYBP CALCOCO2 CAPG CAPN2 CAPZB CARS1 CBR1 CBX5 CCAR1 CCDC12 CCDC124 CCDC25 CCDC43 CCDC91 CD2AP CD38 CD53 CD81 CDC37 CFDP1 CFL1 CFL2 CGGBP1 CHMP1B CHMP3 CHMP4A CHMP4B CHORDC1 CHTOP CLIP1 CLIP4 CMPK1 COBLL1 COPS3 COPS5 COTL1 CPNE3 CRYBG3 CSRP1 CSRP3 CSTB CTNNA3 CTSH CTSL DDX23 DDX24 DDX39B DHRS4 DHX38 DMD DNAJC17 DNAJC7 DNAJC8 DNMT3A DOCK1 DPH5 DPYSL3 DRAP1 DTNBP1 DYNC1LI2 ECI2 EDF1 EEA1 EFEMP1 EIF2S2 EIF3J EIF5B ELOF1 ENO1 ENPP6 EPB41 EPRS1 EPS15 ERH ERICH5 ESD EWSR1 EXOSC9 FABP5 FAM114A1 FAM169A FDXR FEN1 FKBP5 FRYL FTH1 GART GATAD2B GDI2 GLOD4 GMFB GMFG GOLGA4 GPALPP1 GPD1 GRB2 GSN GSPT1 GSTCD HADH HCLS1 HDAC2 HDGF HIBCH HID1 HMBS HMGB1 HMGB2 HMGN1 HMGN5 HNRNPAB HNRNPDL HNRNPL HSPA1A HSPA4 HSPB8 IDE ILKAP IMPA1 INTS13 IRF2BPL ITGAL ITGB1 IVNS1ABP JUND KDM1A KHDRBS1 KIAA1143 KIF5B KIF5C KTN1 LAP3 LARP7 LDHB LHPP LSM4 LUZP1 LYPLA1 LZTFL1 MAP1A MAP1B MAPDA MAPRE1 MARCKSL1 MAT2A MBD2 MECP2 MIER1 MIF4GD MINDY3 MOCS2 MSL1 MSN MTM1 MTPN MTR MTSS1 MYO9B NAA10 NASP NF2 NFIA NFIC NIFK NMI NOL7 NQO1 NUCLEOLIN NUDC NUDCD2 NUDT16L1 NUP153 NUP58 NUP62 OLA1 OTUD6B PABPC1 PAFAH1B1 PAK1IP1 PAK2 PAPSS1 PARP1 PCNA PCNP PDCL3 PEA15 PEBP1 PEX19 PFDN1 PFDN2 PFDN6 PFN1 PGK1 PHAX PHF2 PHF3 PHGDH PHPT1 PHYH PICALM PIK3R1 PLA2G12A PLRG1 PLS1 PNN PNPO POLDIP3 POP1 POTEI PPA2 PPIB PPIG PPM1G PRAM1 PRKRIP1 PRPF19 PRPF38B PRPF40A PRRC2C PSIP1 PSMA3 PSMD10 PSME1 PTPRC PTPRD PTS PUF60 PYM1 QDPR QPRT RACK1 RASSF8 RBBP6 RBM12 RBM17 RBM8A RCC2 RECQL RILPL1 RMDN3 RNF114 RNF169 RNPS1 RO60 ROCK1 ROCK2 RPAP3 RPS27A RSF1 RSL1D1 S100A11 SAMD9L SARNP SART1 SBDS SELENOS SEMA4B SEPTIN10 SEPTIN2 SERF2 SERPINB6 SERPINB8 SF3A1 SF3A2 SF3A3 SF3B2 SFSWAP SGTA SH3BGRL SH3KBP1 SH3PXD2B SKAP2 SKP1 SLC16A1 SLC29A2 SLC6A12 SLTM SMARCC2 SMARCE1 SMC1A SMC2 SMC3 SMNDC1 SNCG SNRPD2 SNRPG SNW1 SOD1 SREK1 SRP9 SRRM1 SSB STAM2 STAMBP STIP1 STK10 STK4 STMN2 STX3 SWAP70 SYNCRIP TAF4 TALDO1 TARS3 TCEA1 TDRD7 THOC1 THOC2 THRAP3 THYN1 TIGAR TLN1 TMEM165 TMF1 TMOD3 TOM1L2 TOP1 TOP2B TPPP TPR TPT1 TRIM2 TSLIG2 TSNAX TSPAN8 TSR1 TTC1 TTL TXLNA TXLNG TXNL1 U2AF2 UBE2F UBFD1 UBL7 UBXN4 UGDH USP15 USP54 USP8 UTRN VBP1 VPS37B VSNL1 WASHC4 WBP11 WDR44 WNK1 XPC XRN2 ZFYVE16 ZMAT2 ZNF24

Column: ALZ-21-e14375-s001.xlsx-top_25_hubs_DLB-Hubs_M8
Genes (50): ACYP2 AKR7A2 AMPD2 ANXA11 ARPP19 BAD BRCC3 C11orf68 CAPN1 CCDC9 CCS CHMP2A DAG1 DPP3 DPYSL4 DPYSL5 EGLN1 EIF2S3 ENO2 EZR GGPS1 GON7 GPD1L GTF2F2 HSPA6 INPP1 JMJD7 ME1 MEMO1 METTL26 NENF OSBP OSGEP PGM2L1 PPM1F PRPSAP2 PSMA2 PSMA5 PTGR2 S100A6 SERPINI1 SFPQ SRSF2 TANGO2 THOP1 TXNRD1 UBE2N UBE2V2 UFC1 XPNPEP1

Column: ALZ-21-e14375-s001.xlsx-top_25_hubs_DLB-Hubs_M9
Genes (201): AARSD1 ABCB6 ABCC5 ABCD2 ACBD6 ACSL6 ADCY5 AKT1 ARFGEF2 ARHGAP1 ARHGEF12 ATL1 ATP1B1 ATP2A2 ATP5MC1 ATP5PB ATP5PD ATP5PO ATP6AP2 ATP9A AUH BCAP29 BCR BLTP3A BMERB1 CAMK1 CAMKK1 CAMKK2 CDC42BPB CDH7 CDIP1 CEND1 CISD1 CLPTM1 CLPTM1L CNNM1 COA1 COX4I1 COX5B COX7A2L COX7C COXFA4 CRELD1 CSDE1 DCAKD DMWD DNAJC10 DNAJC11 DNAJC13 DNAJC16 DSTYK EMC1 EMD EXOC6 FASTKD4 FKBP9 GDAP1L1 GDPD1 GFM2 GGA2 GLS GPHRA GRIPAP1 GSTK1 GUF1 HMOX2 HOOK1 HSCB HSPA12A HYOU1 ICA1L IGSF9B KHDRBS3 KIF3B LETM1 LMBRD2 LONP1 LPIN2 LRP8 LZTS1 MAIP1 MAOA MARS1 MAST3 MIMS1 MINDY2 MRPL13 MRPS10 MRPS22 MRPS27 MRPS35 MRPS5 MRPS7 MTCL3 MTHFD1L MUL1 MYH10 MYO1B NBAS NBEA NDUFA10 NDUFA2 NDUFA3 NDUFA5 NDUFA7 NDUFA8 NDUFAF4 NDUFB11 NDUFB5 NDUFB9 NDUFC2 NDUFS4 NDUFS6 NDUFS8 NDUFV3 NF1 NKRF NNT NUBPL OSBPL10 PARS2 PDE1B PDHX PDK1 PEX14 PGRMC1 PHB1 PHB2 PPFIA4 PRKAG1 PRKAR1B PRXL2A PRXL2B PSD PTCD1 PTK2B PTPN5 PTPRN2 PURB RAB3GAP1 RAB3GAP2 RABL3 RALGPS1 RASA2 RASAL2 RCHY1 RPL18 RPL34 RPL38 RPS4X RUSF1 SAMM50 SCAMP5 SCN1A SFXN1 SKIC2 SLC25A24 SLC27A4 SLC30A9 SLC60A1 SLC6A11 SLMAP SNX4 SPTB SRC STOML2 STX1B STXBP5L SUCLG1 SYNE1 SYT3 TAOK2 TBCEL TCAF1 TDRKH TGFBRAP1 TIMM17B TMED10 TMEM126A TMEM181 TMEM35A TMX3 TNIP1 TOMM40 TOMM70 TRAP1 TRIO TSC1 TUBA4A TUBA8 TUFM UQCC6 UQCRB UQCRC2 UQCRQ USP33 VPS41 VPS50 WDFY1 ZC3H7B ZFYVE19

Column: ALZ-21-e14375-s001.xlsx-top_25_hubs_DLB-Hubs_M10
Genes (35): ADA AMER2 AMPD3 APLP1 ARID4B BCAS1 CYB5R2 ERMN FAM107B FNTA FRG1 HDAC1 IWS1 JPT2 LIMA1 MT3 NEFM NT5DC1 NUCKS1 OGFRL1 PAIP2B PIP4K2A PPP4R2 PTGDS RBP7 RDX RRBP1 SEPSECS SHTN1 TBCA TLE4 TMA7 TRMT6 VAPA XRCC4

Column: ALZ-21-e14375-s001.xlsx-top_25_hubs_DLB-Hubs_M11
Genes (52): AKAP5 ANK2 ARMCX3 ATP6AP1 BOLA3 C1orf21 CHCHD4 CHGB DLD EIF4A2 EPB41L1 FSD1 GFM1 GPR158 HERC4 IDS ISCU ITPKA KCTD16 LRRC4B LYRM1 MTHFD2L NDUFV3 NECAB2 NFU1 NIBAN2 NT5DC3 PDK2 RAB3A RC3H1 RGS19 RNF170 RPL13 RPL21 RPL3 RPL30 RPL6 SEMA4A SEPTIN7 SGIP1 SH3GL3 SHISA9 SLC8A1 SNX7 STRBP TESPA1 TIMM10 TNIK TSR2 UQCRFS1 USO1 VPS35

Column: ALZ-21-e14375-s001.xlsx-top_25_hubs_DLB-Hubs_M12
Genes (19): ADCY9 ARL6IP1 ATP5F1C COX7A2 ELMOD1 FAM234B FHL2 MTCH2 MTIF2 MTX3 NDUFA6 OXA1L PISD PPP1R9A RYR2 TMEM161B TSFM UCHL5 USP32

Column: ALZ-21-e14375-s001.xlsx-top_25_hubs_DLB-Hubs_M13
Genes (17): A2M ALB APOH C3 C5 C6 CFH CFI CP FGA FGG GC ITIH1 KLKB1 ORM1 PROS1 SERPING1

Column: ALZ-21-e14375-s001.xlsx-top_25_hubs_DLB-Hubs_M14
Genes (26): ADGRB3 ARHGAP35 CACNG3 CADM2 DMXL2 GABBR2 GABRA1 GRIN2A GRIN2B HAX1 KIAA1549L LINGO1 OLFM3 PI4KA PLXNA1 PLXNA4 PRKCE PTPN9 PTPRT RPH3A SIPA1L1 SLC2A13 SLC32A1 SLC39A10 SNPH SRGAP3

Column: ALZ-21-e14375-s001.xlsx-top_25_hubs_DLB-Hubs_M15
Genes (22): ACO1 ALDH9A1 ANXA6 ASL CARHSP1 CCT4 CRYL1 DDAH1 DECR1 FKBP1A GATM GDI1 GSTO1 HEBP2 LACTB2 MTAP NPEPPS PGD PKM PPCDC S100A16 SORD

Column: ALZ-21-e14375-s001.xlsx-top_25_hubs_DLB-Hubs_M16; ALZ-21-e14375-s003.xlsx-top_25_hubs_PDD-Hubs_M20
Genes (457): ABHD10 ABI1 ACOT7 ACOT9 ACOX3 ACSL4 ACSS3 ACVR1B ADAM22 ADCY1 ADCYAP1 ADGRA1 ADGRB1 ADGRL1 ADGRL2 ADRA1B AIFM1 AKT1S1 ALOX5AP ALS2 AMFR ANKRD34A ANTXR1 ANXA7 AP3D1 AP3S1 APC2 APCS ARHGAP23 ARMC10 ARPC4 ASIC1 ATG9A ATP12A ATP5F1A ATP5F1B ATP5IF1 ATP6V1H ATP8A2 ATPAF2 B4GALNT1 BEGAIN BMPR2 BNIP3L BPHL BSN C1QL3 CACHD1 CACNA1B CACNA2D3 CACNB3 CACNG2 CADM1 CAMK2A CAP2 CASKIN1 CBARP CBLN4 CCDC177 CCDC88A CCZ1B CD2BP2 CDH12 CDH13 CDH8 CDIPT CDK14 CDKL5 CERS2 CHRD CHRM1 CHRM3 CIAO2B CKMT1A CLCN4 CLDN5 CLSTN3 CLUH CNTN5 CNTN6 CNTNAP2 CNTNAP4 CNTNAP5 COL4A1 COMT COMTD1 COPE COQ7 COQ9 COXFA4L2 CPE CPLX3 CPNE8 CPNE9 CRHBP CS CSK CSMD3 CSTF2 CTBS CTSF DCC DCPS DCTN4 DDR1 DDX17 DENND4B DENND4C DGKG DGKQ DHRS7B DLG3 DOCK9 DPM3 DPP6 DRG2 DYNLT3 ECI1 EEFSEC EFNB2 EIF6 EML6 ENTPD2 EPDR1 EPHB3 ERP44 EXOSC2 FAHD1 FAHD2A FAM50A FARSA FBXO3 FBXO42 FCN3 FDPS FGFR3 FKBP8 FRMD8 FRMPD4 FUBP3 GAA GABPA GABRA2 GADD45GIP1 GALE GAMT GAPDH GARNL3 GDAP1 GFRA2 GGACT GGT5 GIPC1 GLB1 GNAZ GNB5 GOLGA7 GOT2 GPRIN1 GPSM1 GRIK3 GRIP1 GRK2 GRK3 GRM1 HAPLN4 HDAC5 HDHD3 HINT2 HNRNPC HOMER1 HSD17B8 HTR1B HYI ICAM5 IGFBP2 IGFBP6 IGLON5 IGSF21 IGSF8 IL1RAPL1 INPP4A ISCA2 ISLR2 ITM2B ITM2C KBTBD11 KCMF1 KCNB1 KCNJ6 KGD4 KIF3C KIFC2 KLHL22 KLHL26 KRAS L1CAM LAMTOR1 LANCL3 LGI4 LIME1 LINGO2 LMTK3 LRP1 LRRTM2 LSM6 LYSMD1 M6PR MAGI2 MAN2B2 MAP2 MAP3K13 MAP4 MAP4K4 MAP6D1 MARCHF5 MARS2 MAST1 MAT2B MBLAC2 MCEE ME3 MFF MGST3 MIA2 MICAL1 MLST8 MOG MRPL46 MTOR MYRIP NAA38 NAAA NAT14 NCAM1 NCOA5 NHSL2 NICOL1 NIPSNAP1 NLGN4X NME2 NME3 NOP16 NOS1 NOVA1 NPDC1 NPTXR NRXN2 NSG1 NSMF NTNG2 NTRK2 NUBP2 NUDT19 NUDT2 NYAP2 OCIAD2 OLFM1 OXR1 PALD1 PAM PAXX PCBD1 PCBP1 PCDH1 PCDH10 PCDH7 PCLO PCSK1 PCSK1N PCSK2 PDHB PDLIM2 PEF1 PHF5A PIGK PIP4P2 PIP5K1C PITPNM3 PLAUR PLCL2 PLD3 PLEKHA1 PLPPR3 PLPPR4 PLSCR3 PLXNA2 PLXNB1 PLXNB2 PMM1 PMPCA PMPCB PNKD PNMA2 PPIA PPP1R1B PPP1R3E PPP2R2D PPP2R5C PQBP1 PREB PRKCB PRKN PRKRA PRMT8 PRNP PRR36 PSMB3 PSMB5 PSMB6 PTDSS2 PTGES2 PTPN2 PTPRN PTPRS PYCR3 QSOX1 QTRT1 RAB11FIP5 RAB3C RAB3D RAB4B RAC3 RAP1GAP RAP2A RBP4 RBSN RBX1 RELL2 RGS12 RIMBP2 RIMS2 RIMS4 RIN1 RIPK2 RIPOR1 RLBP1 RNF11 RNF7 RPL19 RPS20 RPS28 RTN4RL2 SAA1 SCAMP1 SCAMP3 SCG2 SCG3 SCIN SCN1B SCN2A SCN2B SCN3B SDF2 SDHAF2 SDR39U1 SELENOP SEPTIN5 SEPTIN6 SEZ6L SF3B4 SFN SFT2D2 SGSM1 SGSM2 SH2D3C SH2D5 SHMT2 SLAIN2 SLC12A5 SLC12A9 SLC17A6 SLC17A7 SLC1A1 SLC25A19 SLC2A3 SLC2A6 SLC30A1 SLC39A6 SLC4A4 SLC6A17 SLC7A14 SLIRP SLIT1 SMAD4 SMARCB1 SMIM12 SMU1 SNAP25 SNRPE SNX8 SORCS1 SPATS2 SPIRE2 SSBP1 STAU2 STUB1 SUMO1 SVOP SYN1 SYN3 SYNGR1 SYNGR3 SYNPO SYP SYT17 TBC1D10B TBC1D24 TBCK TECPR2 TENM3 TIMCC TIMM13 TJP1 TMED8 TMEM106B TMEM132A TMEM132B TMEM163 TMEM59L TMEM63C TNK2 TOLLIP TRA2A TRIOBP TSC2 TSPYL1 TTPAL TUBB TUBB1 TUBB6 UBAC2 UBE2A UBE2B UBL4A UNC119 UNC119B VAMP2 VAT1L VGF VMA22 VPS4A VSTM2L VTI1A VWA8 WASHC3 WASL WDR13 WDR26 WDR7 WNK2 WWOX XKR4 YIF1B YOD1 ZFYVE9 ZNF365

Column: ALZ-21-e14375-s003.xlsx-modules_PDD-M1_Unknown
Genes (421): A1BG ABAT ABCA5 ABHD10 ABI1 ABI2 ACAD8 ACSF2 ACTN1 ACTR2 ACTR3B ADGRB1 ADGRG1 ADHFE1 AGL AIF1 AIMP2 AK1 AKAP8L ALOX5AP ALPL AMBP AMPD2 ANXA1 AP1S2 APAF1 APBA1 ARL15 ARPC1A ARPC5L ASAP1 ASPN ASS1 ATL1 ATP4A ATP5F1D ATP5IF1 ATP6V1F BABAM2 BAIAP2 BAIAP3 BANF1 BCAR1 BCAT2 BCLAF1 BEGAIN BIN1 BNIP3 BORCS6 BRCC3 BRIX1 BTN2A1 C1QB C1QL3 C1S C1orf198 CACHD1 CACNA1B CACNB1 CALB2 CALD1 CALU CAPN5 CAPRIN1 CARMIL1 CASP3 CAV1 CAVIN1 CCAR2 CCDC43 CCDC85A CD163 CD58 CD99 CDH5 CDH8 CDK9 CERK CES1 CHCHD2 CHMP2B CHRM4 CLCN6 CLIC2 CLIC6 CLIP2 CNN2 CNP CNPY3 COLEC12 COLGALT1 COPS7A CORO1A CPSF2 CRABP1 CRIM1 CS CSMD3 CSNK2B CTBP2 CTIF CTSC CYB5A CYBRD1 CYP46A1 DAB2 DBN1 DCAF7 DCN DDX6 DGKA DGKB DGKD DIAPH2 DLG2 DMD DNAJC6 DOP1B DPP6 DPY19L3 DSG2 DSP DST DYNC2H1 EFNB1 EFNB3 EIF2AK2 EIF3F EML6 ESAM EXOSC10 EXOSC2 F13A1 F3 FAM234A FAM241B FARP1 FARP2 FBLN5 FBN1 FBXL18 FCGBP FDX1 FGL2 FKBP10 FKBP8 FNTB FXYD1 GAD1 GAD2 GALNT2 GET1 GIT2 GJA1 GLDC GMPR GNAL GOT2 GPC1 GRAMD2B GSDME GSTA4 GSTM4 GSTM5 H1-2 H1-5 H6PD HACD2 HARS2 HBG1 HCN4 HDAC5 HECA HEPACAM HIBADH HNRNPH1 HOMER1 HOMER3 HS6ST3 ICAM5 IDH2 IGBP1 ILK IMMT ING1 IPO5 IQGAP2 IVD JCAD KANK2 KCNA3 KCNA4 KCNJ3 KCNJ6 KCTD16 KHDRBS3 KIF1B KIF1C KRT1 KRT10 KRT14 KRT9 LACTB LAMTOR1 LARP4B LGMN LMNA LMOD1 LRRC8C LRRFIP1 LUM LY6H M6PR MACO1 MAP4K4 MAPK4 MAPRE3 MBNL2 MBOAT7 ME3 MEAK7 MFAP1 MFGE8 MIF4GD MKLN1 MLC1 MON1A MRC1 MRPL44 MRPS18A MRPS24 MTCH1 MTMR12 MTSS2 MX1 NBN NCF2 NECAB2 NELL2 NIBAN1 NLGN1 NPTN NPTXR NPY NSF NT5C3A NT5DC3 NTMT1 NTRK3 NUB1 NUDT18 NUP107 NUP88 NYAP2 OAS3 OCLN OGFR OLFM1 OPHN1 OSBPL10 OTUD4 OXSM P2RX4 PARD3 PCDH1 PCDH19 PCSK2 PDLIM1 PENK PEX5L PGM2L1 PGM5 PHKG1 PJA2 PKLR PLCB3 PLCXD3 PLEC PLXNC1 PNOC PNPLA8 PNPT1 POLDIP2 POLR2B PON1 PPID PPIH PPM1H PPM1K PPP1CB PPP1R13B PPP2R2D PPP3CB PQBP1 PRCC PRKAR2B PRKCD PRMT8 PSMD1 PTAR1 PTPN2 PTPRA PTPRG PTPRN PTPRN2 PURB RAB22A RAB3C RABL3 RAPGEF1 RAPH1 RBM22 RBP4 RC3H1 RDH13 RECK RECQL REEP2 RFTN1 RGS12 RIPK1 RNASEL RNF11 RNF113A RPA3 RPL30 RPS17 RPS6KA4 RPS7 RTN4IP1 SAA1 SAP18 SCAI SCD SDC3 SEMA4D SERPINA6 SFXN4 SFXN5 SGSM2 SGTB SH3D19 SH3GL3 SH3GLB2 SIN3A SLC13A3 SLC17A7 SLC1A3 SLC20A1 SLC25A1 SLC2A5 SLC35F1 SLC4A1 SLC4A4 SLC7A2 SLIT1 SLITRK2 SMYD5 SNAP25 SNRPB2 SNW1 SNX7 SNX8 SOAT1 SOD3 SPARC SPATA20 SPATS2L SPIN1 SQOR SRRM2 SRSF2 SRSF9 STAT1 STK11IP STRIP1 STRN SUPT16H SYNE2 SYNM TACC2 TAF6 TAGLN TBC1D22A TBC1D2B TCF20 TGFB1I1 TMED5 TMED8 TMEFF1 TMEM132B TOM1L1 TOM1L2 TOR1AIP2 TP53RK TPM4 TRIM32 TRMT10C TSPO TTC19 TXNDC17 UACA UBAC1 UBAP2L UBXN10 UCHL1 USP12 VAMP4 VAMP5 VPS35 VWA7 VWF WBP1L WDR91 YAP1 YJEFN3 YJU2 YKT6 ZDHHC17 ZFYVE28 ZSCAN18

Column: ALZ-21-e14375-s003.xlsx-modules_PDD-M2_Mitochondrial
Genes (233): ABCF3 ADCY3 ADNP AFG3L2 AGPS AK5 AKR1C3 ANKRD27 ANKS1B APBB1 APMAP ARAP2 ARFGEF1 ARFGEF2 ARHGEF9 ARL8B ARNT2 ATG16L1 ATP2A2 ATP5F1C ATP6V0D1 BAD BAG4 BCAM BRSK2 CACNG3 CAMK1 CAMK1G CAMK4 CD47 CD81 CDH18 CDKL5 CHD8 CHMP7 CHST1 CLCN3 CNNM2 COA7 CRELD1 CRTC1 CTNND2 DCP1A DCUN1D3 DDX46 DGKG DNAJC11 EFCAB7 EFHD2 ELFN2 ELMO2 EMC8 EMD EPB41L1 ETFDH EVI5 EXOG FAM171A1 FARS2 FBXL20 FKBP9 FLYWCH2 FRMPD4 GABRA2 GABRB1 GATC GEMIN5 GFM2 GGA1 GLG1 GOLGA2 GOLGA7B GPD2 GRIPAP1 GRM5 GYS1 IFT27 INPP5F IP6K1 ISCA2 ITGAV JAK1 JAKMIP3 JMY KCNQ3 KIAA0513 KIT KRT2 LAMP1 LIMK1 LONRF2 LUC7L3 LYNX1 LYSMD2 LZTS1 MAF1 MAP2K6 MAP3K5 MAPK8 MAPK8IP1 MCU MECR MGRN1 MID1 MID2 MRPL20 MRPL24 MRPS22 MRPS27 MRPS5 MRPS7 MRRF MT-CO1 MTFR1L MTHFD1L MTX3 MYO1B MYO9A MYRIP NADK NDUFA9 NDUFAF1 NDUFB10 NDUFS5 NECTIN1 NEURL4 NKIRAS1 NOS1 NOVA1 NR3C1 NTAN1 NUDCD3 NUP35 OCIAD2 ODR4 OGDHL PDP1 PEX5 PITPNM2 PITPNM3 PLAUR PLEKHA1 POMGNT2 PPIL4 PPP1R16B PSMC1 PTN PTPN4 PTPRJ PTPRR PUS1 RAB3IP RAPGEF2 RASA2 RASAL2 RASGRF1 RASGRF2 RNF126 RPL10 RPL24 RPN1 RPS2 RRAGC RUSF1 RUVBL2 RYR2 SAMM50 SCAF8 SCAP SHC2 SLC4A8 SLC8A1 SLC9A6 SLC9A7 SLIT2 SLMAP SMPD3 SMPD4 SMYD2 SMYD3 SNAP25 SNPH SNX13 SNX25 SPCS3 SPINT2 SQSTM1 STAB1 STAT2 STAT5B STK39 STMN4 STX5 STXBP5L SUPV3L1 SVIP SYNE1 SYT6 TBK1 TBL2 THAP4 THNSL1 TIMM50 TLN2 TMEFF2 TMEM38A TMPO TMTC3 TNKS TOMM40 TPP1 TRIM46 TSC22D4 TUBB4A TUBGCP6 UBXN6 UNC119 UPRT USP20 USP35 VAMP7 VKORC1 WDFY1 WDR19 WDR41 WDR77 YARS2 YIF1B YME1L1 ZC3H7B ZNF483 ZSWIM8 ZW10

Column: ALZ-21-e14375-s003.xlsx-modules_PDD-M3_Extracellular_matrix
Genes (218): ABCB9 ACIN1 ACP1 ADH1B AEBP1 ALDOB ALKBH5 ALYREF ANXA2 ARPP19 ATF2 ATXN10 AZGP1 BCR BIN2 BLOC1S5 BORCS5 BST2 C4BPA C5 C8B C9orf78 CA5B CALM1 CBX1 CCK CCN2 CDC37 CDC42 CDV3 CEP170 CGNL1 CHCHD7 CHDH CHI3L1 CIC CLIC1 COL12A1 COX15 CPNE2 CRYBG3 CSRP2 CSTF1 CTNNA1 CUTC CWC15 CYP51A1 DCD DDOST DDX50 DPM1 DYNLT1 EMC3 EPB41L5 EXOC6 F2 FAM217B FBLN2 FHL5 FKBP3 FKBP7 FNBP1 FTH1 GAB1 GAB2 GCDH GLYR1 GON7 GPRC5B GRAMD1A GRIN2B GRK2 HIVEP2 HMOX1 HP HPS4 HSPG2 HTR1A IGFBP5 IMMT IRF2BP2 ITGA3 ITGB1 ITIH4 JMJD7 JPT2 KCNT1 KCTD4 KIAA0930 KIAA1143 KIF13B KIF5B KPNA2 LAMA1 LAMA4 LAMA5 LAMB1 LAMC1 LANCL2 LBH LPP MAP4K4 MAP7 MED1 MMAB MMP14 MMRN2 MRPS15 MRPS25 NACAD NASP NDE1 NEFM NHSL2 NPDC1 NT5DC1 NUMB NUP153 ORAI2 OTUD7B PALMD PARP4 PCCA PCK2 PDE10A PDGFRB PGAP1 PHACTR4 PHLDB1 PIP4K2A PLA2G4A PLGRKT PLPPR4 POLDIP3 POLR2C PPBP PPP1R11 PPP1R14B PPP1R18 PPP1R2 PRKCG PSIP1 PSME3IP1 PSME4 PTCD3 PTMA PTPN18 PTPRC PXN RASSF2 RCN1 RCOR3 RDX RGMA RPN2 RPRD2 RPS10 RPS18 RPUSD2 RRAS2 RRBP1 SAFB SAMD14 SDSL SEMA6D SEPTIN10 SERPINC1 SERPIND1 SETMAR SF3B2 SH3PXD2B SHARPIN SHISA9 SHTN1 SLC25A22 SLC32A1 SMNDC1 SNAP29 SORBS1 SORBS3 STAG1 STBD1 STEAP3 SYNPO SYTL4 TBC1D13 TCEA1 TGFBI THBS1 THUMPD1 TINAGL1 TMA7 TMUB1 TNIK TNS1 TOM1L2 TOR1A TPPP TRIR TUBA4A TWF1 UAP1 UNC5B UTS2 VAMP2 VCAM1 VGF VIM VLDLR VSTM2L VTN WDR44 WIPI2 WNK1 YBX1 YTHDF3 ZC2HC1A ZHX3
